Paper: PMC7616532 (part 3 of 4)
Gene lists read by software from the paper's tables and supplementary files (Rummagene). Names were converted to human gene symbols, whatever the organism studied; row order is not kept.

Column: EMS197952-supplement-Supplementary_Table_6.xlsx-Cluster4-Unnamed_9
Genes (150): ALYREF, ANLN, ANP32B, ANP32E, ASF1B, ATAD2, ATP5IF1, AURKB, BCLAF1, BIRC5, BRIP1, CBX5, CCDC34, CCNA2, CCNB2, CDC45, CDCA3, CDCA8, CDK1, CDK4, CDKN3, CENPA, CENPF, CENPH, CENPK, CENPM, CENPQ, CENPW, CISD1, CIT, CKAP2L, CKS1B, CKS2, CLSPN, CMC2, CTDSPL, DCTPP1, DEK, DHFR, DNAJC9, DNMT1, DTL, DTYMK, DUT, E2F1, ESCO2, EZH2, FBXO5, FEN1, FKBP2, GINS2, GINS4, GLRX, GMNN, H1-5, H2AX, H2AZ1, H2AZ2, HAT1, HAUS4, HAUS8, HELLS, HIRIP3, HJURP, HMGB2, HMGN2, HMGN5, INCENP, KIF11, KIF20B, KIF22, KNL1, KNSTRN, LIG1, LMNB1, LSM2, LSM5, MCM2, MCM3, MCM4, MCM5, MCM6, MCM7, MDC1, MIS18BP1, MKI67, MRPL13, NASP, NCAPD2, NCAPG, NCAPG2, NRM, NSD2, NSUN2, NUP43, NUSAP1, ORC6, OSER1, PA2G4, PBK, PCNA, POLA1, PPAT, PPIA, PRC1, PRIM1, PSAT1, PTMA, RACGAP1, RAD51, RAD51AP1, RAN, RBBP7, RFC2, RFC3, RFC4, RFC5, RNF168, RPA1, RPA2, RRM1, RRM2, SGO1, SIVA1, SLBP, SMC2, SMC4, SMPDL3B, SNRPD1, SPC24, SPC25, STMN1, SYCE2, TACC3, TAGLN2, TCF19, TIPIN, TK1, TMPO, TOP2A, TOPBP1, TPX2, TUBB, TYMS, UBE2C, UBE2S, UHRF1, USP1, VPS41, WDR76

Column: EMS197952-supplement-Supplementary_Table_6.xlsx-Cluster5-Unnamed_9
Genes (16): ACTB, APOE, C1QB, C1QC, CEBPB, COTL1, CST3, FABP4, FTH1, FTL, FXYD5, IFITM3, PF4, SSR4, TIMP2, TYROBP

Column: EMS197952-supplement-Supplementary_Table_6.xlsx-Cluster5-Unnamed_10
Genes (181): ACIN1, ANKRD11, ANKRD44, APBB1IP, ARHGAP12, ARHGAP15, ARHGAP30, ARHGAP44, ARHGAP45, ARID4A, ARL6IP1, ASH1L, ATP1B3, ATP2A2, ATP2B1, BAZ2B, BCLAF1, BIRC6, BRD2, BTG1, CBX3, CCT3, CD2, CD2AP, CD44, CD74, CD79A, CDC40, CDK12, CELF2, CGNL1, CHD4, CMPK1, CNBP, CORO1A, CRLF3, CSDE1, CTNNB1, CYRIB, CYTIP, DDX5, DDX6, DEK, DENND4A, DIAPH1, DNTTIP2, DOCK2, DOCK8, EIF5, ELOVL5, EP300, EPRS1, FOXP1, FUBP1, FYB1, GIMAP1, GSPT1, HIPK1, HMGB1, HNRNPA0, HNRNPA2B1, HNRNPA3, HNRNPU, HNRNPUL1, IKBKB, IQGAP1, IRF2, ITGA4, JAK1, JUND, KIF5B, KMT2A, KMT2E, LSP1, LTB, LUC7L2, LY6D, LY6E, MACF1, MBNL1, MCAT, MCL1, MEF2C, METAP2, MIA2, MRPL18, MSN, MYADM, MYCBP2, MYH9, NAP1L1, NFKB1, NIN, NKTR, NOP53, NPM3, NR3C1, NSA2, NT5C, NUCKS1, NUCLEOLIN, PAIP2, PCBP2, PCMTD1, PDCD4, PEAK1, PHF3, PKN1, POU2F2, PPIG, PPP3CA, PRPF38B, PRRC2C, PTBP3, PTPRC, PTPRCAP, PUM2, PURB, RALBP1, RBM25, RBM39, ROCK2, RPL21, RSRC2, RTF1, S1PR1, SAMHD1, SBNO1, SCAF11, SELENOW, SELL, SERBP1, SERINC3, SET, SF3B1, SFR1, SH3BP5, SLC38A2, SNRNP70, SNRPD2, SON, SP100, SPTBN1, SRRM1, SRSF11, SRSF5, SSH2, STK10, STK17B, STK38, STK4, STT3B, SYF2, TAOK3, TAX1BP1, TCF25, THRAP3, TLE4, TMSB10, TOP1, TOP2B, TOR1AIP1, TPM3, TPR, TUT4, TUT7, UBE2K, UBE3A, UNC93B1, VIM, VPS4B, WASF2, XRN2, YIPF1, YTHDC1, YWHAB, YWHAQ, ZBTB7A, ZC3H15, ZCCHC7, ZFP36L2

Column: EMS197952-supplement-Supplementary_Table_6.xlsx-Cluster6-Unnamed_9
Genes (98): ABLIM1, ACP5, AFP, ARHGEF1, ARL4C, ATP11B, B2M, B4GALNT1, BCL11B, BCL2, BTG1, CCL5, CCND2, CD2, CD247, CD27, CD28, CD3D, CD3E, CD3G, CDK6, CDKN1B, CORO1A, CRLF3, CXCR3, DAPL1, EEF1A1, EEF1B2, EIF3E, EMB, ENTREP3, ETS1, GIMAP1, GIMAP4, GIMAP5, GIMAP6, GIMAP7, GIMAP8, GRAMD2B, HCST, IFNGR1, IL18R1, IL2RB, IL7R, INPP4B, ITK, KBTBD11, KLK8, KLRD1, KLRK1, LCK, LEF1, LIMD2, LTB, MBNL1, NACA, NCOR2, NKG7, NPM1, NSD3, NUCLEOLIN, P2RY10, PDCD4, PELI1, PIM1, POLR3E, PRKCQ, PTPN22, PTPRC, PTPRCAP, RACK1, RAPGEF6, RINL, RIPOR2, RNF138, S1PR4, SAMHD1, SARAF, SATB1, SEPTIN1, SHISA5, SKAP1, SLAMF6, SOCS1, SSBP2, STAT4, TCF7, TECPR1, THY1, TMSB10, TMSB4X, TNFRSF18, TNFSF8, TPT1, TXK, VPS37B, WDR89, ZDHHC18

Column: EMS197952-supplement-Supplementary_Table_6.xlsx-Cluster6-Unnamed_10
Genes (357): ABCB5, ABHD12, ABI3, ACAA2, ACLY, ACTB, ADAM15, ADAP1, ADD3, ADGRE1, ADGRE5, ADIPOR2, ADSS1, AHNAK, ALCAM, ALDH2, ALOX15, ALOX5, ALOX5AP, ANKRD33B, ANXA1, ANXA3, AP2M1, APLP2, APOE, APP, ARF1, ARG1, ARPC1B, ARRB2, ASAH1, ATOX1, ATP1A3, ATP5IF1, ATP6AP1, ATP6V0B, ATP6V1A, ATP6V1E1, BCAM, BHLHE40, BIN1, BLVRB, BRI3, BSG, BST1, BTK, C1QA, C1QB, C1QC, C3AR1, C4B, C5AR1, CALM1, CALML4, CALR, CAMK1, CANX, CAPG, CAPZA2, CAPZB, CBFA2T3, CCDC50, CCL24, CCND1, CCR1, CD14, CD24, CD300A, CD300LD, CD302, CD36, CD38, CD5L, CD68, CD74, CD81, CD9, CD93, CEBPA, CEBPB, CFH, CFP, CGNL1, CKB, CLEC4D, CLTA, CMKLR1, CMTM7, CNIH4, CNPY2, COLGALT1, COMT, CORO1C, COTL1, CPQ, CREG1, CRIP1, CRLF2, CRYL1, CSF1R, CSF2RA, CSF2RB, CST3, CTSA, CTSB, CTSC, CTSD, CTSH, CTSL, CTSS, CTSZ, CYBA, CYBB, CYFIP1, DAB2, DAPK1, DBI, DDOST, DERL1, DHRS3, DHRS7, DOK3, DPEP2, DSTN, DUSP1, DUSP3, ECM1, EDNRB, EFNB2, EHD1, EMILIN2, EMP3, ENGASE, EPS8, ERGIC3, ERP29, ESD, EVI5, F10, F5, FABP4, FABP5, FABP7, FAM111A, FAM43A, FAR1, FCER1G, FCGR2B, FERMT3, FES, FGD4, FGFR1, FKBP2, FLNB, FN1, FTH1, FTL, GAPDH, GARNL3, GATA6, GBE1, GDA, GGH, GLB1, GLUL, GM2A, GNAI2, GNAQ, GNAS, GNGT2, GPX1, GPX4, GRN, GSR, GUCA1A, GUSB, H3-3A, HACD4, HEXA, HEXB, HGSNAT, HSP90B1, ICAM2, IDH1, IFI30, IFITM2, IFITM3, IGSF6, IRF5, IRF8, ISCU, ITGA6, ITGAM, ITGB2, ITM2B, ITSN1, JUNB, KHK, KITLG, KLF9, LAMP1, LAMP2, LAMTOR4, LAPTM4A, LAPTM5, LAT2, LGALS3, LGALS3BP, LGMN, LITAF, LMO2, LPL, LRG1, LRP1, LRPAP1, LTBP1, LTC4S, LY86, LY96, LYN, MAFB, MAN2A1, MAN2B1, MCEMP1, MEF2A, MEF2C, MGST1, MLXIPL, MPEG1, MPP1, MRPL33, MSR1, MSRB1, MTUS1, MYADM, MYO16, MYOF, NCF1, NCF2, NCF4, NDUFB8, NENF, NFAM1, NFIC, NINJ1, NUCB1, NUCB2, NUPR1, OSTC, P2RX4, P4HB, PADI4, PDIA3, PDIA6, PF4, PGAM1, PGD, PID1, PILRA, PITPNA, PLAUR, PLD4, PLEK, PLIN2, PLOD3, PLTP, PLXDC2, PLXNB2, PMP22, PPIB, PRCP, PRDX4, PRDX5, PRG4, PROS1, PRTN3, PSAP, PTGIS, PTGS1, PTPN6, PYCARD, PYGL, RAB32, RAP1A, RASSF3, RASSF4, REEP3, RGPD5, RGS10, RGS18, RNF130, RNF141, RNH1, ROMO1, RPN2, RRBP1, S100A1, S100A4, S100A6, SCN1B, SCPEP1, SDC3, SDCBP, SDF2L1, SELP, SERINC3, SERP1, SERPINB2, SH3BGRL, SIRPA, SKAP2, SLC11A1, SLC61A1, SLPI, SMAGP, SMPDL3A, SNX2, SNX3, SPI1, SPPL2A, SPTBN1, SRGN, SRSF9, SSR4, ST3GAL5, STX7, SULT1A1, SYK, TAGLN2, TBXAS1, TCN2, TENT5A, TEP1, TGFB2, TGFBI, THBS1, TIMP2, TM6SF1, TMED10, TMED3, TMEM141, TMEM176B, TNFRSF1A, TSPAN14, TUBA1B, TUBB6, TXN, TYROBP, UAP1, UCP2, UNC119, UNC93B1, UQCRB, VAMP8, XBP1, YBX1, ZEB2

Column: EMS197952-supplement-Supplementary_Table_6.xlsx-Cluster7-Unnamed_10
Genes (124): ACTR2, ADD3, ADGRE1, AKAP13, AKR1A1, ALOX15, ALOX5AP, APOE, APP, ARF5, ARHGDIA, ARPC1B, ARPC5, ATOX1, ATP1B3, ATP5IF1, ATXN7L3B, BSG, C1QA, C1QB, C1QC, CALM2, CALR, CAPNS1, CCDC12, CD9, CDC37, CEBPB, CLTC, COMT, COTL1, CSF1R, CST3, CTSD, CYFIP1, DBI, DPM3, DRAP1, DSTN, EDNRB, EIF3C, EIF4A2, EMILIN2, FCER1G, FN1, FYB1, GDA, GLUD1, GNAI3, GRN, HCST, HNRNPK, HSPA5, HSPA8, IFITM2, IFITM3, IRF2, ITGA4, ITGA6, ITGAM, ITGB2, KLF13, KMT2E, LAMP2, LAPTM5, LARS2, LGALS3, LTC4S, MACF1, MAFB, MAN2A1, MAN2B1, MCEMP1, MEF2A, MSR1, MSRB1, NCF2, P4HB, PDIA3, PDIA6, PF4, PITPNA, PLEK, PLTP, PRDX6, PRG4, PSAP, PSMA7, PTBP3, PTP4A2, PTPRC, RAB14, RABAC1, RAP1B, RPN2, RRBP1, S100A13, SAT1, SDF2L1, SDF4, SELP, SELPLG, SF3B1, SMPDL3A, SRP14, SSR4, TENT5A, THBS1, TIMP2, TLN1, TMBIM6, TMED10, TMED2, TMED5, TMED9, TMEM176A, TMEM176B, TSPO, TXNIP, TYROBP, UBE2D3, WNK1, YWHAZ, ZEB2

Column: EMS197952-supplement-Supplementary_Table_6.xlsx-Cluster8-Small_Peritoneal_Macrophages_Clec4b1_Ltb4r1_Ccr2
Genes (91): ABCC1, ACVRL1, ADCY7, AIF1, ANXA5, AP1B1, ARRDC4, BATF3, BORCS6, CCR2, CD226, CELF4, CHN2, CIITA, CLEC10A, CLEC12A, CORO2A, DDIT4, DDR1, DEF6, DNA2, DPP4, ECE1, FGL2, GLIPR2, GRK3, GSN, HLCS, HPGD, ID3, IGSF9, IL13RA1, IRAG1, IRF4, ITPR1, JAML, KMO, KSR1, LFNG, LIFR, LMO1, LMO4, LTB4R, LZIC, MARCKS, MRC1, MTMR4, NAAA, NECTIN1, NFATC2, NIBAN1, NR2F6, OLFM1, ORAI1, OTULINL, P2RY6, PFKFB4, PGM1, PIP4K2A, PITPNM1, PLBD1, PLCG2, PLEKHA1, PLEKHO1, PPM1M, PREX1, PRKAB2, PTPRO, PTPRS, RAMP1, RIN3, RND3, RNF150, RTL5, RYR1, SEMA4A, SH2B3, SHC1, SLAMF7, SLAMF8, SLAMF9, SMIM15, SPN, SULF2, TAX1BP3, TIAM1, TIFAB, TNIP3, TPPP3, TRERF1, UPB1

Column: EMS197952-supplement-Supplementary_Table_6.xlsx-Cluster8-Unnamed_9
Genes (145): ABCC1, ACVRL1, ADCY7, AIF1, ANXA2, ANXA5, AP1B1, ARRDC4, ATOX1, BATF3, BORCS6, CBFA2T3, CCDC88A, CCR2, CD226, CD52, CD74, CELF4, CHN2, CIITA, CKB, CLEC10A, CLEC12A, CLEC7A, CNN2, CORO1A, CORO2A, CTSH, CYSLTR1, CYTH4, DDIT4, DDR1, DEF6, DNA2, DOCK10, DPP4, ECE1, EDEM1, EFHD2, EMB, EVI2A, FGL2, FNBP1, GLIPR2, GM2A, GNAI2, GRK3, GSN, HLCS, HM13, HPGD, ID3, IFI30, IFNGR1, IGSF9, IL13RA1, IRAG1, IRF4, ITPR1, JAML, JARID2, KCTD12, KDM7A, KLRD1, KMO, KSR1, LCP1, LFNG, LGALS3, LIFR, LMO1, LMO4, LSP1, LTB4R, LZIC, MACROH2A1, MARCKS, MBNL1, MCUB, MRC1, MTMR4, NAAA, NAPSA, NECTIN1, NFATC2, NIBAN1, NR2F6, OLFM1, ORAI1, OTULINL, P2RY6, PALLD, PFKFB4, PGM1, PICALM, PID1, PIP4K2A, PITPNM1, PLBD1, PLCG2, PLEKHA1, PLEKHO1, PLXND1, PPM1M, PREX1, PRKAB2, PTMS, PTPRC, PTPRO, PTPRS, RAMP1, RHOG, RIN3, RNASE6, RND3, RNF150, RTL5, RYR1, SAMD9L, SEMA4A, SH2B3, SHC1, SLAMF7, SLAMF8, SLAMF9, SLC25A3, SMIM15, SPN, SRSF9, SULF2, TAOK3, TAX1BP3, TES, TIAM1, TIFAB, TMEM176A, TMEM176B, TMSB4X, TNFRSF18, TNIP3, TPPP3, TRERF1, UPB1, USP13, YWHAH

Column: EMS197952-supplement-Supplementary_Table_6.xlsx-Cluster8-Unnamed_10
Genes (10): ALOX15, APOE, CD37, CD5L, FABP4, ICAM2, PF4, PRG4, SLPI, THBS1

Column: EMS197952-supplement-Table_7.xlsx-Cluster0-Large_Peritoneal_Macrophages_Adgre1_Itgam_Fcer1g_Lyz2
Genes (526): ABCA9, ABHD12, ABI3, ABLIM1, ACACA, ACAP2, ACLY, ACTR2, ADAM15, ADAM8, ADAP1, ADD3, ADGB, ADGRE1, AHNAK, ALCAM, ALOX15, ALOX5, ALOX5AP, ANKRD33B, ANO6, ANXA1, ANXA3, AP2A2, APBB1IP, APLP2, APOBR, APOE, APP, ARG1, ARHGAP12, ARHGEF12, ARRB2, ASAH1, ASPA, ATP1A1, ATP1A3, ATP1B3, ATP6V0B, ATP6V1A, ATP6V1E1, BACH1, BAIAP2, BANK1, BCAM, BCL2, BHLHE40, BIN1, BLVRB, BNIP3L, BRI3, BSG, BST1, C1QA, C1QB, C1QC, C3AR1, C4B, CALD1, CALML4, CALR, CAMK1, CANX, CARD19, CAV2, CCDC12, CCDC50, CCL24, CCND1, CCND2, CCR1, CD14, CD2, CD244, CD300A, CD300LB, CD300LD, CD302, CD33, CD36, CD52, CD5L, CD63, CD68, CD74, CD79A, CD79B, CD84, CD9, CD93, CDC42EP3, CEACAM1, CEBPB, CERS6, CFH, CFP, CGNL1, CLEC4D, CLEC7A, CMIP, CMKLR1, CNDP2, COMT, COPB2, CORO1A, CORO1C, COTL1, CREG1, CRTAP, CRYL1, CSF1R, CSF2RA, CSF3R, CST3, CTNNA1, CTNND1, CTSA, CTSB, CTSD, CTSL, CTSS, CXCL13, CYB5R1, CYBA, CYBB, CYFIP1, CYSLTR1, DAB2, DAB2IP, DAPK1, DBI, DDOST, DDX17, DEGS1, DERL1, DHRS3, DHRS7, DIAPH1, DNAJC10, DNAJC3, DOCK2, DPEP2, DSTN, DUSP1, DUSP3, DUSP6, EBF1, ECM1, EDNRB, EEF1B2, EEF1G, EFNB2, EIF3A, EIF3F, EMILIN1, EMILIN2, ENGASE, EPHX1, EPS8, ETS1, EVI5, F10, F5, F7, FABP4, FABP5, FABP7, FAM43A, FAM91A1, FCER1G, FCGRT, FCMR, FERMT3, FGD4, FGFR1, FGR, FILIP1L, FKBP2, FLNA, FLNB, FN1, FNDC3B, FOS, FOXP1, FRMD4B, FRRS1, FTL, FXYD5, FYB1, GAPDH, GAPVD1, GARNL3, GATA6, GBE1, GBP2, GDA, GGH, GIMAP1, GIMAP4, GIMAP6, GLB1, GLUD1, GLUL, GNAI3, GNAQ, GNGT2, GPRC5B, GPX1, GRAMD1B, GRAP, GSK3B, GUCA1A, GUSB, H3-3A, HACD4, HAL, HDC, HDLBP, HES1, HEXA, HGSNAT, HIP1, HIPK2, HOOK3, HP, HSP90B1, HSPA5, ICAM2, ID2, IDH1, IER3, IFITM2, IFITM3, IGSF6, IL6R, IRAK1, IRF2, ITCH, ITGA6, ITGAM, ITGB1, ITGB2, ITM2B, ITM2C, ITPRID2, ITPRIPL2, ITSN1, JUN, JUNB, JUND, KHK, KLF10, KLF13, KLF4, KLF9, LAMP1, LAMP2, LAMTOR4, LAPTM4A, LAPTM5, LGALS3BP, LGMN, LMAN1, LPCAT2, LRG1, LRP1, LTB, LTBP1, LTC4S, LTO1, LY6D, LY6E, LY6S, LYN, MAF, MAFB, MAFG, MAN2A1, MAN2B1, MAP1LC3A, MARCO, MBNL2, MCEMP1, MEF2A, MERTK, MFSD6, MGST1, MLEC, MLXIPL, MORF4L1, MPEG1, MS4A1, MSR1, MSRB1, MTM1, MTUS1, MYOF, MZB1, NACA, NAPSA, NAV1, NCF1, NDUFA1, NFE2, NFIA, NFIC, NFIX, NHERF2, NHSL2, NIBAN2, NIN, NINJ1, NOTCH2, NPC2, NPM1, NRDC, NRIP1, NRP1, NT5E, NUCB1, NUCB2, NUMB, NUPR1, OGFRL1, OS9, P4HB, PADI4, PARVB, PDIA3, PDIA6, PDLIM5, PEAK1, PELP1, PF4, PID1, PILRA, PITPNC1, PLA2G15, PLA2G7, PLAC8, PLEK, PLIN2, PLTP, PLXDC2, PMP22, POLR3GL, POMK, PPP3CA, PPT1, PRDX5, PRG4, PROS1, PRTN3, PSAP, PTGIS, PTGS1, PTMA, PTPN7, PTPRCAP, PTPRE, PTPRJ, PYCARD, PYGL, QKI, RAB11A, RAB11FIP5, RAB1A, RAB27A, RAB32, RABGAP1L, RAP1B, RASSF3, RBMS1, RBPMS, REEP3, RGS10, RGS18, RGS2, RHOC, RHOQ, RIN2, RNPEP, RPL10A, RPL11, RPL12, RPL13, RPL14, RPL17, RPL18, RPL18A, RPL19, RPL21, RPL22, RPL26, RPL28, RPL3, RPL32, RPL34, RPL35, RPL36, RPL37, RPL37A, RPL38, RPL39, RPL4, RPL41, RPL6, RPL8, RPL9, RPLP0, RPLP1, RPLP2, RPN1, RPN2, RPS10, RPS11, RPS13, RPS14, RPS15A, RPS16, RPS18, RPS19, RPS2, RPS21, RPS23, RPS24, RPS26, RPS27, RPS27A, RPS3, RPS4X, RPS5, RPS7, RPS9, RPSA, RRBP1, RREB1, S100A1, S100A11, SAMSN1, SAT1, SCARB2, SCN1B, SCPEP1, SDC3, SDCBP, SDF4, SELENOK, SELENOP, SELP, SELPLG, SERPINB2, SERPINB8, SH3BGRL, SH3GLB1, SHTN1, SLC11A1, SLC61A1, SLC6A6, SLC7A2, SLK, SLPI, SMPDL3A, SNX10, SOAT1, SOD1, SPI1, SPPL2A, SPTBN1, SRGN, SSH2, SSR4, ST3GAL5, SUB1, SULT1A1, SURF4, SYNJ1, TAOK3, TCF7L2, TCN2, TENT5A, TEP1, TFE3, TGFB2, TGFBI, THBS1, TIMD4, TIMP2, TIPARP, TLN1, TM6SF1, TMCC1, TMCO1, TMED10, TMED3, TMEM141, TMEM176A, TMEM176B, TMEM37, TMEM50A, TNFAIP2, TNFAIP8, TNFRSF1A, TPP1, TRAPPC10, TRPS1, TSPAN4, TXN, TYROBP, UGP2, UQCR11, USP3, VKORC1, VSIG4, VSIR, WDR89, WNK1, WNT2, XBP1, XDH, YWHAG, ZEB2, ZFHX3, ZFP36L2, ZMYND8, ZYX

Column: EMS197952-supplement-Table_7.xlsx-Cluster0-Unnamed_9
Genes (447): ABCA9, ABCB5, ABHD12, ABI3, ACACA, ACAP2, ACLY, ACTR2, ADAM15, ADAM8, ADAP1, ADD3, ADGB, ADGRE1, ADIPOR2, AHNAK, ALCAM, ALOX15, ALOX5, ALOX5AP, ANKRD33B, ANO6, ANXA1, ANXA3, AP2A2, APBB1IP, APLP2, APOBR, APOE, APP, ARG1, ARHGAP12, ARHGEF12, ARRB2, ASAH1, ASPA, ATP1A1, ATP1A3, ATP1B3, ATP2C1, ATP6V0B, ATP6V1A, ATP6V1E1, BACH1, BAIAP2, BCAM, BHLHE40, BIN1, BLVRB, BNIP3L, BRI3, BSG, BST1, C1QA, C1QB, C1QC, C3AR1, C4B, C5AR1, CALD1, CALML4, CALR, CAMK1, CANX, CARD19, CAV2, CCDC12, CCDC50, CCL24, CCND1, CCR1, CD14, CD244, CD300A, CD300LB, CD300LD, CD302, CD33, CD36, CD5L, CD63, CD68, CD84, CD9, CD93, CDC42EP3, CEACAM1, CEBPB, CERS6, CFH, CFP, CGNL1, CLEC4D, CLEC7A, CMIP, CMKLR1, CNDP2, COMT, COPB2, CORO1C, COTL1, CREG1, CRTAP, CRYL1, CSF1R, CSF2RA, CSF3R, CST3, CTNNA1, CTNND1, CTSA, CTSB, CTSD, CTSL, CTSS, CXCL13, CYB5R1, CYBA, CYBB, CYFIP1, CYSLTR1, DAB2, DAB2IP, DAPK1, DBI, DDOST, DDX17, DEGS1, DERL1, DHRS3, DHRS7, DIAPH1, DNAJC10, DNAJC3, DOCK2, DPEP2, DSTN, DUSP1, DUSP3, DUSP6, ECM1, EDNRB, EFNB2, EIF3A, ELOVL5, EMILIN1, EMILIN2, ENGASE, EPHX1, EPS8, EVI5, F10, F5, F7, FABP4, FABP5, FABP7, FAM43A, FAM91A1, FCER1G, FCGRT, FERMT3, FGD4, FGFR1, FGR, FKBP2, FLNA, FLNB, FN1, FNDC3B, FOS, FRMD4B, FRRS1, FTL, FXYD5, FYB1, GAPDH, GAPVD1, GARNL3, GATA6, GBE1, GBP2, GDA, GGH, GLB1, GLUD1, GLUL, GNAI3, GNAQ, GNGT2, GPRC5B, GPX1, GRAMD1B, GRN, GSK3B, GUCA1A, GUSB, HACD4, HAL, HDC, HDLBP, HES1, HEXA, HGSNAT, HIP1, HIPK2, HOOK3, HP, HSP90B1, HSPA5, ICAM2, ID2, IDH1, IDS, IER3, IFITM2, IFITM3, IGSF6, IL6R, IRAK1, IRF2, ITCH, ITGA6, ITGAM, ITGB1, ITGB2, ITM2B, ITM2C, ITPRID2, ITPRIPL2, ITSN1, JUN, JUNB, KHK, KITLG, KLF10, KLF13, KLF4, KLF9, LAMP1, LAMP2, LAMTOR4, LAPTM4A, LAPTM5, LGALS3BP, LGMN, LMAN1, LPCAT2, LPL, LRG1, LRP1, LTBP1, LTC4S, LTO1, LYN, MAF, MAFB, MAFG, MAN2A1, MAN2B1, MAP1LC3A, MARCO, MBNL2, MCEMP1, MEF2A, MERTK, MFSD6, MGST1, MLEC, MLXIPL, MORF4L1, MPEG1, MSR1, MSRB1, MTM1, MTUS1, MYOF, NAV1, NCF1, NDUFA1, NFE2, NFIA, NFIC, NFIX, NHERF2, NHSL2, NIBAN2, NIN, NINJ1, NOTCH2, NPC2, NRDC, NRIP1, NRP1, NT5E, NUCB1, NUCB2, NUMB, NUPR1, OGFRL1, OS9, P4HB, PADI4, PARVB, PDIA3, PDIA6, PDLIM5, PEAK1, PELP1, PF4, PID1, PILRA, PITPNC1, PLA2G15, PLA2G7, PLAUR, PLEK, PLIN2, PLOD3, PLTP, PLXDC2, PMP22, POLR3GL, POMK, PPP3CA, PPT1, PRDX5, PRG4, PROS1, PRTN3, PSAP, PTGIS, PTGS1, PTPN7, PTPRE, PTPRJ, PYCARD, PYGL, QKI, RAB11A, RAB11FIP5, RAB1A, RAB27A, RAB32, RAP1B, RASSF3, RBMS1, RBPMS, REEP3, RGPD5, RGS10, RGS18, RGS2, RHOC, RHOQ, RIN2, RNPEP, RPN1, RPN2, RRBP1, RREB1, S100A1, SAMSN1, SAT1, SCARB2, SCN1B, SCPEP1, SDC3, SDCBP, SDF4, SELENOK, SELENOP, SELP, SELPLG, SERPINB2, SERPINB8, SH3BGRL, SH3GLB1, SHTN1, SLC11A1, SLC61A1, SLC6A6, SLC7A2, SLK, SLPI, SMPDL3A, SNX10, SOAT1, SOD1, SPI1, SPPL2A, SPTBN1, SRGN, SSH2, SSR4, ST3GAL5, SULT1A1, SURF4, SYNJ1, TAOK3, TCF7L2, TCN2, TENT5A, TEP1, TFE3, TGFB2, TGFBI, THBS1, TIMD4, TIMP2, TIPARP, TLN1, TM6SF1, TMCC1, TMCO1, TMED10, TMED3, TMEM141, TMEM176A, TMEM176B, TMEM37, TMEM50A, TNFAIP2, TNFAIP8, TNFRSF1A, TPP1, TRAPPC10, TRPS1, TSPAN4, TXN, TYROBP, UGP2, UQCR11, USP3, VKORC1, VSIG4, VSIR, WNK1, WNT2, XBP1, XDH, YWHAG, ZEB2, ZFHX3, ZFP36L2, ZMYND8, ZYX

Column: EMS197952-supplement-Table_7.xlsx-Cluster0-Unnamed_10
Genes (48): ABLIM1, AFP, BANK1, BCL2, CCND2, CD2, CD52, CD74, CD79A, CD79B, CORO1A, EBF1, EEF1B2, EEF1G, EIF3F, ENO1, ETS1, FAU, FCMR, FILIP1L, FOXP1, GIMAP1, GIMAP4, GIMAP6, GRAP, H3-3A, JUND, LIPE, LTB, LY6D, LY6E, LY6S, MAT2B, MS4A1, MZB1, NACA, NAPSA, NPM1, PLAC8, POLR3E, PTMA, PTPRCAP, RABGAP1L, S100A11, SUB1, TMSB10, VIM, WDR89

Column: EMS197952-supplement-Table_7.xlsx-Cluster1-Unnamed_9
Genes (321): ABHD17B, ABLIM1, ACP5, AFF3, AFP, AKNA, ANKRD11, ANKRD12, ANKRD37, ARF6, ARHGAP15, ARHGAP17, ARHGAP25, ARHGAP30, ARHGAP45, ARID4B, ARL5C, ARPC5L, ATP2A3, B3GNT5, B4GALNT1, BANK1, BCL10, BCL11A, BCL2, BHLHE41, BIRC3, BLK, BLNK, BOLA2, BRI3BP, BTG1, CACNA1E, CAMK2D, CARD11, CBX7, CCDC28B, CCND2, CCNI, CCR7, CD19, CD2, CD37, CD38, CD47, CD52, CD55, CD74, CD79A, CD79B, CD83, CDC42SE2, CDKN1B, CHD1, CKAP4, CLEC2D, CLK1, CNN2, CNP, CORO1A, CREBRF, CRIP1, CSK, CTSO, CXCR5, CXXC5, CYFIP2, CYLD, CYTIP, DDX5, DDX6, DGKD, DIRAS2, DKC1, DNAJC2, DNAJC7, DOK3, EBF1, EEF1B2, EEF1D, EEF1G, EIF3F, EIF3I, ELF1, ELK4, EML4, ENO1, EPS15, ERO1B, ETNK1, ETS1, EZR, FAM107B, FARSB, FAU, FCHSD2, FCMR, FCRLA, FGD2, FILIP1L, FMNL1, FNBP1, FOXN3, FOXO1, FOXP1, GGA2, GIMAP1, GIMAP4, GIMAP5, GIMAP6, GIMAP7, GIMAP8, GNG2, GPD1L, GPR18, GPR183, GRAMD4, GRAP, GRB2, H3-3A, HNRNPA0, IER5, IFI30, IKZF1, IKZF3, IL2RG, IL6ST, IQGAP1, IQSEC1, IRF4, ITPR1, JUND, KCNN4, KDM2B, KDM7A, KMT2A, KMT2E, LBH, LCP1, LGALS1, LIMD1, LIMD2, LIPE, LPGAT1, LRRC8C, LRRFIP1, LSP1, LTB, LY6D, LY6E, LY6S, LY9, MALT1, MAP3K1, MAP4K1, MAPK1, MAT2B, MCAT, MCL1, MDH1, MEF2C, METTL23, MIF4GD, MPHOSPH10, MS4A1, MTDH, MTSS1, MYADM, MYC, MYCBP2, MYLIP, MYO1E, MZB1, NAP1L1, NAPSA, NCF4, NDUFB2, NFATC1, NFATC3, NFKB1, NFKB2, NID1, NOL7, NPM1, NSA2, NUCKS1, NUCLEOLIN, OSTM1, P2RY10, PAFAH1B3, PARP1, PAX5, PBXIP1, PCMTD1, PDCD4, PDGFRL, PDIA4, PECAM1, PFDN5, PGLS, PHGDH, PHIP, PIK3IP1, PIM1, PKIG, PKP3, PLAC8, PLP2, PLSCR1, PMF1, PML, PNISR, POLD1, POLR3E, POU2AF1, POU2F2, PPIL1, PPP1R11, PRKAR2B, PRKCB, PRPS2, PRRC2C, PSMD14, PTMA, PTMS, PTP4A3, PTPN1, PTPN22, PTPRC, PTPRCAP, PURB, RABGAP1L, RAC2, RALGPS2, RAPGEF1, RASA3, RASGRP1, RASSF4, RBM25, RCSD1, RDH12, REL, RFX7, RHOH, RIN3, RIPOR2, RNASE6, RPL38, RPS18, S100A11, S100A6, S1PR1, S1PR4, SASH3, SBK1, SCD, SCT, SELL, SEPTIN1, SEPTIN6, SERBP1, SERINC3, SET, SEZ6, SH3BP5, SHISA5, SLC25A3, SLC25A4, SLC38A1, SLC38A2, SLC7A1, SMAP2, SMIM14, SNN, SNRNP25, SNRPF, SNX5, SORL1, SOX5, SP100, SP140, SPIB, ST3GAL1, STAMBPL1, STAP1, STK38, STRBP, STT3B, SUB1, SWAP70, SYK, TAF1D, TBC1D10C, TCF3, TCF4, TCP11L2, TFAM, TIA1, TMEM123, TMEM154, TMEM163, TMOD3, TMSB10, TNFRSF13B, TNFRSF13C, TNRC6B, TRAF3IP3, TSC22D3, TTC3, TUT4, UCHL3, VARS1, VIM, WDFY4, WDR89, YIPF1, ZBTB32, ZCCHC7, ZCWPW1, ZMIZ2, ZNF292

Column: EMS197952-supplement-Table_7.xlsx-Cluster1-Unnamed_10
Genes (542): ABCA9, ABCB5, ABHD12, ABI3, ACACA, ACLY, ACTB, ADAM15, ADAM8, ADAP1, ADD3, ADGRE1, ADIPOR2, ADSS1, AGTRAP, AKR1A1, ALCAM, ALDH2, ALOX15, ALOX5, ALOX5AP, ANKRD33B, ANXA1, ANXA2, ANXA3, ANXA4, AP1S2, AP3S1, APLP2, APOBR, APOE, APP, ARG1, ARPC1A, ARPC1B, ARPC2, ARPC4, ARPC5, ARRB2, ASAH1, ASPA, ATOX1, ATP1A1, ATP1A3, ATP1B3, ATP5IF1, ATP5PF, ATP6AP1, ATP6V0B, ATP6V1A, ATP6V1E1, ATP8A1, BACH1, BAIAP2, BCAM, BHLHE40, BIN1, BLVRA, BLVRB, BRI3, BSCL2, BSG, BST1, BST2, C1QA, C1QB, C1QC, C3AR1, C4B, C5AR1, CALD1, CALML4, CALR, CALU, CAMK1, CANX, CAPNS1, CARD19, CARHSP1, CCDC12, CCDC50, CCL24, CCND1, CCR1, CD14, CD300A, CD300LD, CD302, CD33, CD36, CD5L, CD63, CD68, CD84, CD9, CD93, CDC42EP3, CEBPA, CEBPB, CEBPD, CERS6, CFH, CFP, CGNL1, CKB, CLEC4D, CLEC4E, CLEC7A, CMKLR1, CMTM3, CNDP2, CNIH4, CNPY2, COMT, COPS9, CORO1C, COTL1, COX4I1, COX5A, COX6B1, COX7C, COXFA4, CPQ, CREG1, CRLF2, CRTAP, CRYL1, CSF1R, CSF2RA, CSF3R, CST3, CTNNA1, CTSA, CTSB, CTSD, CTSL, CTSS, CTSZ, CXCL13, CYB5A, CYB5R1, CYB5R3, CYBA, CYBB, CYFIP1, DAB2, DAB2IP, DAPK1, DBI, DDOST, DEGS1, DERL1, DHRS3, DHRS7, DNAJC10, DNAJC15, DNAJC3, DOK2, DPEP2, DRAP1, DSTN, DUSP1, DUSP23, DUSP3, DUSP6, DYNLL2, ECHS1, ECM1, EDNRB, EFNB2, EHBP1L1, EHD1, EIF4EBP1, ELOVL5, EMILIN1, EMILIN2, EMP3, ENGASE, ENO1, EPS8, ERGIC3, EVI5, F10, F13A1, F5, F7, FABP4, FABP5, FABP7, FAM20A, FAM234A, FAM43A, FAM91A1, FCER1G, FCGRT, FERMT3, FES, FGD4, FGFR1, FKBP2, FLNB, FN1, FRMD4B, FRRS1, FTH1, FTL, FXYD5, FYB1, GABARAP, GAPDH, GARNL3, GATA6, GBE1, GBP2, GDA, GGH, GLB1, GLUL, GNA15, GNAI3, GNAQ, GNG12, GNG5, GNGT2, GPX1, GPX4, GRN, GSR, GSTM1, GSTO1, GUCA1A, GUSB, GYG1, H2AZ1, HACD4, HAL, HCST, HDC, HDLBP, HES1, HEXA, HGSNAT, HIP1, HIPK2, HMOX1, HP, HPCAL1, HSBP1, HSP90B1, HSPA5, ICAM2, ID2, IDH1, IER3, IFI27, IFITM2, IFITM3, IFNAR2, IGSF6, IGSF8, IMPDH1, INKA1, IQGAP2, ITGA6, ITGAM, ITGB1, ITGB2, ITM2B, ITM2C, ITPRIPL2, ITSN1, JUNB, KHK, KITLG, KLF10, KLF13, KLF9, KLHL6, KNOP1, LAMP1, LAMP2, LAMTOR1, LAMTOR2, LAMTOR4, LAPTM4A, LAPTM5, LBP, LCP2, LDHA, LGALS3, LGALS3BP, LGMN, LIPA, LITAF, LMAN1, LPCAT2, LPL, LRG1, LRP1, LRPAP1, LSM10, LTBP1, LTC4S, LY96, MAF, MAFB, MAFG, MAN2A1, MAN2B1, MAP1LC3A, MAP3K11, MAPKAPK2, MARCO, MBNL2, MCEMP1, MCUB, MEF2A, MERTK, METRNL, MFGE8, MGST1, MID1IP1, MLXIPL, MOCS2, MPEG1, MPP1, MRPL33, MRPS18A, MSR1, MSRB1, MTUS1, MYDGF, MYL6, MYO1F, MYOF, NAGLU, NANS, NAV1, NCF2, NCK1, NDUFA1, NFAM1, NFE2, NFE2L2, NFIA, NFIC, NFIX, NHERF2, NHSL2, NIBAN2, NINJ1, NPC2, NPTN, NRIP1, NRP1, NUCB1, NUCB2, NUPR1, OGFRL1, P4HB, PADI4, PARVB, PDIA3, PDIA6, PDLIM2, PDLIM4, PDLIM5, PEAK1, PELP1, PF4, PFKL, PGD, PI16, PID1, PILRA, PITPNA, PITPNC1, PKM, PLAUR, PLBD2, PLEK, PLIN2, PLOD3, PLTP, PLXDC2, PLXNB2, PMP22, PNP, POLR3GL, PPIB, PPT1, PRDX1, PRDX4, PRDX5, PRDX6, PRG4, PROS1, PRTN3, PSAP, PSMA7, PTGIS, PTGS1, PTPRE, PYCARD, PYGL, RAB11A, RAB11FIP5, RAB27A, RAB31, RAB32, RAB5C, RAB8B, RAC1, RALB, RAP1B, RBPMS, REEP3, RER1, RGPD5, RGS10, RGS18, RGS2, RHOC, RIN2, RNF10, RNF141, RNH1, RNPEP, RPN2, RRAS, RRAS2, RRBP1, RSU1, S100A1, S100A13, S100A4, SAMSN1, SAP30, SARAF, SAT1, SCARB2, SCN1B, SCP2, SCPEP1, SDC3, SDCBP, SDF2L1, SDF4, SELENOP, SELP, SELPLG, SERPINB2, SERPINB8, SGPP1, SH3BGRL, SH3GLB1, SHTN1, SIRPA, SLC11A1, SLC31A2, SLC61A1, SLK, SLPI, SMAGP, SMDT1, SMPDL3A, SOAT1, SPI1, SPPL2A, SQOR, SRGAP2, SRGN, SSBP4, SSH2, SSR3, SSR4, ST3GAL4, ST3GAL5, STOM, SULT1A1, SURF4, SYNJ1, TAGLN2, TALDO1, TBXAS1, TCN2, TENT5A, TEP1, TGFB2, TGFBI, THBS1, TIMD4, TIMP2, TLN1, TM6SF1, TMCC1, TMCO1, TMED10, TMED2, TMED3, TMEM106A, TMEM141, TMEM176A, TMEM176B, TMEM205, TMEM256, TMEM37, TMEM59, TMSB4X, TNFAIP2, TNFAIP8, TNFRSF1A, TNFSF12, TPP1, TRAPPC1, TREM2, TRPS1, TSPAN14, TSPAN4, TSPO, TTC39C, TULP4, TWF1, TXN, TYROBP, UAP1, UGP2, UQCR11, UQCRB, USP3, VAMP3, VAMP8, VKORC1, VSIR, XBP1, XDH, YBX3, ZEB2, ZFHX3, ZFP36L2, ZNHIT1, ZYX

Column: EMS197952-supplement-Table_7.xlsx-Cluster2-Unnamed_9
Genes (76): ALDH2, ATP5PD, BSG, C1QA, C1QB, C1QC, CCL24, CD14, CD81, CD9, CEBPB, CFP, CHCHD2, CKB, CNPY2, COTL1, CRLF2, CST3, CTSD, CTSL, CYBA, DBI, DHRS3, ECM1, EMP3, FABP4, FABP5, FCER1G, FTL, FXYD5, GABARAP, GAPDH, GNGT2, GPX4, GSR, HEXA, ICAM2, IFITM2, IFITM3, ITM2B, LAMTOR4, LGALS3, LTC4S, MCEMP1, MGST1, MRPL33, MSRB1, NDUFA1, NINJ1, NPC2, NUPR1, OSTF1, PF4, PLIN2, PPIB, PRDX4, PRDX5, PRTN3, PTGIS, PYCARD, RGS10, SEC61B, SELENOF, SLPI, SMPDL3A, SRGN, SSR4, TALDO1, TMED3, TMEM176A, TMEM176B, TMEM205, TSPO, TXN, TYROBP, UBL5

Column: EMS197952-supplement-Table_7.xlsx-Cluster2-Unnamed_10
Genes (57): AKAP13, ANKRD11, ARHGAP15, ATRX, BANK1, BPTF, BTG1, CD79B, CHD8, CORO1A, DDX5, DDX6, DOCK2, EBF1, EIF3A, ETS1, FOXP1, GIMAP1, GPR183, IL2RG, IQGAP1, ITGA4, KMT2A, KMT2E, LTB, LY6D, LY6E, LY6S, MACF1, MBNL1, MCAT, MS4A1, MYCBP2, MYH9, NAP1L1, NIPBL, PCMTD1, PDIA4, PNN, POU2F2, PRRC2C, PTPRC, PURB, RBM25, RIPOR2, ROCK1, SCAF11, SERINC3, SET, SP100, STT3B, TCF4, TMOD3, TMSB10, TPR, YIPF1, ZNF292

Column: EMS197952-supplement-Table_7.xlsx-Cluster3-Unnamed_9
Genes (37): CBX5, CCDC34, CD55, CD74, CD79A, CD79B, CENPQ, CKS1B, CORO1A, DNAJC9, DUT, EBF1, ETS1, FCMR, GMNN, H3-3A, HAT1, JUND, LIG1, LTB, LY6D, LY6E, MCM3, MCM4, MCM6, MCM7, MKI67, PDGFRL, PGAP1, PTMA, RFC3, RRM1, SMC2, STMN1, TMSB10, TOP2A, VPS41

Column: EMS197952-supplement-Table_7.xlsx-Cluster3-Unnamed_10
Genes (138): ACTB, ADGRE1, AHNAK, ALOX15, ALOX5AP, ANXA3, APOE, APP, ARPC1B, ATP1B3, BRI3, BSG, C1QA, C1QB, C1QC, C4B, CALD1, CALML4, CALR, CAMK1, CCDC12, CCL24, CCND1, CD14, CD5L, CD68, CD9, CEBPB, CFH, CFP, CKB, CMTM7, COMT, CREG1, CSF1R, CST3, CTSA, CTSB, CTSD, CTSS, CYBA, CYBB, DERL1, DHRS3, DPEP2, DUSP1, ECM1, EDNRB, EMILIN2, ENGASE, EVI5, F10, F5, FABP4, FCER1G, FERMT3, FGFR1, FLNB, FN1, FTL, FXYD5, FYB1, GAPDH, GDA, GPX1, GRN, HACD4, HCST, HEXA, HGSNAT, ICAM2, IFI27, IFITM2, IFITM3, IL6R, ITGA6, ITGAM, ITGB1, ITGB2, ITM2B, ITM2C, JUNB, KHK, KLF2, LAMP1, LAMP2, LAMTOR4, LAPTM5, LTBP1, LTC4S, MAFB, MAN2B1, MCEMP1, MGST1, MSRB1, MXD4, NINJ1, NPC2, NUCB1, NUPR1, OSTF1, PADI4, PDCD4, PF4, PLEK, PLIN2, PLXDC2, PMP22, PPP1R14B, PRDX5, PRG4, PRR13, PRTN3, PSAP, PTGIS, PYCARD, PYGL, REEP3, S100A1, S100A6, SCN1B, SDC3, SELENOK, SELENOP, SELP, SELPLG, SMDT1, SMPDL3A, TCN2, TENT5A, TGFB2, THBS1, TIMP2, TNFAIP8, TXN, TYROBP, VSIR, ZEB2

Column: EMS197952-supplement-Table_7.xlsx-Cluster4-Unnamed_9
Genes (171): ABCB5, ADAM15, ADD3, ADSS1, AIF1, ALOX5AP, ANXA1, ANXA2, APP, ARPC1B, ASAH1, ATOX1, ATP1A1, ATP1A3, ATP1B3, ATP5MK, ATP8A1, BCAM, BLVRB, BNIP3L, BST1, C1QA, C1QB, C3AR1, CALR, CANX, CARHSP1, CCL24, CCND1, CD302, CD36, CD5L, CD68, CERS6, CFP, CKB, CNDP2, COMT, COTL1, CREG1, CRYL1, CSF1R, CST3, CTSA, CTSB, CTSL, CYBA, CYBB, CYFIP1, DBI, DHRS7, DMAC1, DNAJC10, DPEP2, EFHD2, EMILIN2, EMP3, EVI5, F10, F5, FABP7, FCER1G, FERMT3, FES, FGFR1, FN1, FRRS1, FTL, GAPDH, GBP2, GDA, GM2A, GNGT2, GPX1, GRN, HAL, HMOX1, HSP90B1, ICAM2, ID2, IDH1, IFITM2, IFITM3, ITGAM, ITGB2, ITSN1, KLF10, KLF9, LAMP2, LAPTM5, LGALS3, LMAN1, LPL, LRG1, LRP1, LTC4S, MAFB, MCEMP1, MCUB, MERTK, MPEG1, MSR1, NDUFB8, NFIC, NHERF2, NIN, NINJ1, NPC2, NUPR1, P4HB, PADI4, PDIA3, PF4, PGD, PID1, PILRA, PITPNA, PLD4, PLOD3, PLTP, PPT1, PRDX5, PSMA7, PTGS1, PTPN12, PTPRE, PYCARD, RAB11A, RAB1B, RAMP3, RAP1B, REEP3, RGPD5, RPN1, RRBP1, S100A1, SAMSN1, SDC3, SDF2L1, SELENOP, SGPP1, SHTN1, SLC11A1, SLC25A39, SLC31A2, SLPI, SMPDL3A, SNX10, SPI1, SSH2, ST3GAL5, STARD3NL, STRN3, TCN2, TGFBI, THBS1, TIAM1, TLN1, TMCC1, TMEM176A, TMEM256, TREM2, TSPO, TYROBP, UNC119, WARS1, XDH, ZEB2, ZFP36L2, ZSWIM6, ZYX

Column: EMS197952-supplement-Table_7.xlsx-Cluster4-Unnamed_10
Genes (5): CD79A, EBF1, LTB, LY6D, PTPRCAP

Column: EMS197952-supplement-Table_7.xlsx-Cluster5-Unnamed_9
Genes (6): ACTB, APOE, ARPC1B, C1QB, CTSD, FTL

Column: EMS197952-supplement-Table_7.xlsx-Cluster5-Unnamed_10
Genes (269): ACAP2, ACIN1, ACTR3, ADD3, AKAP13, AP2A2, AP2B1, AP2M1, ARGLU1, ARHGAP15, ARHGAP30, ARID1A, ARPC5L, ARPP19, ATP2B1, ATP5MK, ATP6V1F, ATRX, BANF1, BANK1, BAZ1B, BCL10, BCLAF1, BOD1L1, BOLA2, BPTF, BRD4, BTG1, CAMK2D, CAST, CCNL1, CCT4, CD24, CD38, CD47, CD52, CD74, CD79A, CDC42SE1, CDC5L, CDV3, CEBPZ, CGNL1, CHCHD2, CHD1, CHD4, CHURC1, CLK1, CNBP, CNOT3, CNOT6L, CORO1A, CRLF3, CSDE1, CSNK1A1, CSNK2B, CTSH, CYTIP, DAZAP2, DDX21, DDX46, DDX5, DDX6, DENR, DNAJA2, DNAJC15, DNAJC3, DNAJC7, DOCK2, DOCK8, DOK3, DUSP1, DUSP11, DYNC1H1, DYNC1I2, EIF3A, EIF5, EIF5B, ELF1, EMC7, ETNK1, FAS, FCHO2, FOXP1, FXR1, G3BP1, G3BP2, GLS, GRK2, GSK3B, GSPT1, GTF2A2, H2AJ, HDLBP, HERC1, HMGB2, HMGN1, HNRNPA1, HNRNPA2B1, HNRNPD, HNRNPK, HNRNPU, HP1BP3, HSP90AB1, HSP90B1, IFI30, IK, IKZF1, IMP3, INPP5D, IQGAP1, IRF2, ITGA4, JAK1, JMJD1C, JUND, KHDRBS1, KLF3, KLF6, KMT2A, KMT2E, LAMTOR5, LIMS1, LSM6, LUC7L2, LUC7L3, LY6E, MACF1, MAN2A1, MBNL1, MBNL2, MCL1, MDH2, MEF2A, MEF2C, MIER1, MIF, MORF4L1, MRPL34, MRPS16, MRPS33, MYADM, MYCBP2, MYH9, MYL12B, NADK, NAP1L1, NARS1, NCF1, NCOR1, NDUFA1, NDUFA2, NDUFB9, NIPA2, NIPBL, NKTR, NMT1, NOL7, NSA2, NSD3, NUCKS1, NUCLEOLIN, OSTM1, PABPC1, PAIP2, PAPOLA, PBRM1, PCBP1, PCBP2, PEAK1, PFDN5, PLD4, PLEK, PNP, PNRC1, POLD4, POLR2I, POLR2L, POLR3E, POU2F2, PPDPF, PPP1R11, PPP3CA, PPT1, PRELID1, PRRC2C, PSMB7, PSMD11, PTBP3, PTP4A2, PTPRC, PTPRE, PTS, PURB, RAB11A, RAB1A, RASA3, RASGRP2, RASSF4, RBM25, RBM39, RDX, RHEB, ROCK1, ROCK2, RTCB, RTF1, RTF2, S100A11, SAMHD1, SCAF11, SERINC3, SERP1, SF3B2, SH3BGRL, SH3KBP1, SLC38A2, SMAP1, SMC6, SMIM11, SNRNP70, SNRPD2, SNRPE, SNRPF, SNRPG, SNX5, SOD1, SPCS1, SPTBN1, SRRM1, SRRM2, SRSF3, SSB, SSH2, STAG2, STK10, STK24, TACC1, TAOK3, TAX1BP1, TCF4, TLE4, TM9SF2, TMEM256, TMOD3, TMSB10, TOR1AIP1, TPM3, TPR, TRA2B, TRAPPC5, TTC14, TUT7, U2SURP, UBE2B, UBXN4, USE1, USP7, VCF1, VPS4B, XRN2, YIPF1, YWHAZ, ZBTB7A, ZCCHC7, ZEB2, ZFP36L1, ZFP36L2, ZNF106
